Paper: PMC10073121
Gene lists read by software from the paper's tables and supplementary files (Rummagene). Names were converted to human gene symbols, whatever the organism studied; row order is not kept.

Column: 41420_2023_1410_MOESM3_ESM.docx-2-L1CAM
Caption: from Genechem Co. Ltd. The L1CAM targeting shRNA sequences are listed in Supplementary Table **S1**  Supplementary Tables
Genes (10): ADAM10, ADAM17, AKT1, CA9, CXCR2, GAPDH, ITGA5, L1CAM, PECAM1, PTK2
